Paper: PMC7839812
Gene lists read by software from the paper's tables and supplementary files (Rummagene). Names were converted to human gene symbols, whatever the organism studied; row order is not kept.

Column: v1.xml-Table_1-Gene
Genes (5): CAT GAPDH HSPA1A MSRB1 MSRB3
